Paper: PMC10927785
Gene lists read by software from the paper's tables and supplementary files (Rummagene). Names were converted to human gene symbols, whatever the organism studied; row order is not kept.

Column: fpls-15-1346591.nxml-Table_1-No
Genes (13): RPS19 RPS24 RPS16 RPS21 RPS25 RPS5 RPS18 RPS23 RPS17 RPS15 RPS13 PSMD1 RPS20
